Paper: PMC9150894 (part 3 of 3)
Gene lists read by software from the paper's tables and supplementary files (Rummagene). Names were converted to human gene symbols, whatever the organism studied; row order is not kept.

Column: elife-76804-supp1.xlsx-7_iBAQs_log2_imputated-Gene_names; elife-76804-supp1.xlsx-8_Fig_S2C_Welch_t-test-Gene_names
Genes (2349): A2M AACS AAMP AARS1 AASDHPPT ABCE1 ABCF1 ABCF2 ABCF3 ABHD14B ABI1 ABR ABRACL ABRAXAS2 ACAA2 ACACA ACADM ACAP2 ACAT1 ACAT2 ACBD3 ACIN1 ACLY ACO1 ACO2 ACOT11 ACOT7 ACP1 ACSL1 ACSL4 ACSL5 ACSS2 ACTB ACTBL2 ACTG1 ACTL6A ACTN1 ACTN4 ACTR10 ACTR1A ACTR1B ACTR2 ACTR3 ADA ADAR ADD1 ADH5 ADK ADO ADPRS ADRM1 ADSL ADSS2 AGFG1 AGL AGO2 AHCTF1 AHCY AHNAK AHSA1 AHSG AIF1 AIFM1 AIMP1 AIMP2 AIP AK1 AK2 AKAP1 AKAP13 AKAP8 AKR1A1 AKR1B1 AKR7A2 AKT1 ALAD ALDH16A1 ALDH9A1 ALDOA ALDOC ALYREF AMPD2 AMPD3 ANAPC7 ANKFY1 ANKRD28 ANKRD44 ANO6 ANP32A ANP32B ANP32E ANPEP ANXA1 ANXA11 ANXA4 ANXA5 ANXA6 ANXA7 AP1B1 AP1G1 AP1M1 AP1S1 AP1S2 AP2A1 AP2A2 AP2B1 AP2M1 AP3B1 AP3D1 AP3M1 AP3S1 APAF1 APBB1IP APEH APEX1 API5 APIP APOB APOBR APOC3 APOE APOL2 APPL1 APRT ARAP1 ARCN1 ARF4 ARF5 ARF6 ARFGEF1 ARFGEF2 ARFIP1 ARFIP2 ARG1 ARHGAP1 ARHGAP17 ARHGAP18 ARHGAP25 ARHGAP30 ARHGAP4 ARHGAP45 ARHGDIA ARHGDIB ARHGEF1 ARHGEF2 ARHGEF7 ARID1A ARID3A ARIH1 ARIH2 ARL1 ARL3 ARL6IP5 ARL8B ARMC8 ARMC9 ARPC1B ARPC2 ARPC3 ARPC5 ARPC5L ARRB1 ARSB ASAH1 ASAP1 ASH2L ASL ASMTL ASNS ASPSCR1 ASS1 ATE1 ATG16L1 ATG3 ATG4B ATG5 ATG7 ATIC ATL2 ATL3 ATOX1 ATP1B3 ATP5F1A ATP5F1B ATP6V0D1 ATP6V1A ATP6V1B2 ATP6V1C1 ATP6V1D ATP6V1E1 ATP6V1E2 ATP6V1F ATP6V1H ATXN10 ATXN2L ATXN3 AZGP1 B2M BABAM1 BABAM2 BAG2 BAG3 BANF1 BASP1 BAX BCAP31 BCAR1 BCAT1 BCCIP BCL10 BCL2L13 BCLAF1 BICD1 BICD2 BID BIN1 BIN2 BIRC6 BKGD BLMH BLVRA BLVRB BPIFA1 BPIFB1 BPNT1 BRCC3 BROX BTF3 BTF3L4 BTK BUB3 BYSL BZW1 BZW2 C1QBP C1orf50 CA2 CAB39 CACNA1A CACYBP CAD CALCOCO1 CALML3 CALML5 CALR CALU CAMK1 CAMK2D CAND1 CANX CAP1 CAPG CAPN1 CAPN2 CAPN7 CAPNS1 CAPRIN1 CAPZA1 CAPZA2 CAPZB CARD9 CARHSP1 CARM1 CARS1 CASP1 CASP14 CASP3 CASP8 CAST CAT CAV1 CBFB CBL CBR1 CBR3 CBS CBX1 CBX3 CC2D1B CCAR2 CCDC22 CCDC25 CCDC40 CCDC43 CCDC6 CCDC88A CCDC91 CCS CCT2 CCT3 CCT4 CCT5 CCT6A CCT7 CCT8 CD109 CD2AP CD44 CD63 CD82 CDC37 CDC37L1 CDC42 CDC42BPB CDK2 CDK5 CDK5RAP3 CDK6 CDK9 CDKN2AIP CDSN CDV3 CEBPB CELF1 CELF2 CELSR1 CEP170 CERT1 CES1 CES2 CFDP1 CFL1 CHD4 CHI3L1 CHM CHMP2A CHMP3 CHMP4A CHMP4B CHMP5 CHMP7 CHORDC1 CHP1 CHUK CIAO1 CIAO2A CIAO2B CIAPIN1 CKB CLIC1 CLINT1 CLIP1 CLIP2 CLPP CLTA CLTB CLTC CLUH CMPK1 CMPK2 CMTR1 CMYA5 CNDP2 CNN2 CNN3 CNOT1 CNOT12 CNOT9 CNP CNPY2 CNPY3 CNTRL COA7 COASY COG1 COG2 COG3 COG4 COG5 COG6 COG7 COL1A1 COL6A1 COL6A2 COL9A2 COLGALT1 COMMD10 COMMD9 COMT COPA COPB1 COPB2 COPE COPG1 COPG2 COPS2 COPS3 COPS4 COPS5 COPS6 COPS7A COPS7B COPS8 COPZ1 CORO1A CORO1B CORO1C COTL1 COX17 CPNE1 CPNE3 CPOX CPPED1 CPQ CPSF1 CPSF3 CRABP1 CRK CRKL CRLF3 CROCC CRTAP CRYL1 CRYZ CRYZL1 CS CSDE1 CSE1L CSK CSNK2A2 CSRP1 CSTA CSTB CSTF3 CTBP1 CTBP2 CTDP1 CTH CTNNA1 CTNND1 CTPS1 CTPS2 CTSA CTSB CTSC CTSD CTSH CTSL CTSS CTSZ CTTN CTTNBP2NL CUL1 CUL2 CUL3 CUL4A CUL4B CUL5 CUTA CXorf38 CYB5R3 CYB5R4 CYCS CYFIP1 CYRIB CYTH4 CZIB DAB2 DARS1 DAXX DAZAP1 DBI DBN1 DBNL DBR1 DCAF1 DCD DCK DCP1A DCPH1 DCPS DCTD DCTN2 DCTN3 DCTN4 DCTN5 DCTN6 DCTPP1 DCUN1D1 DCXR DDAH1 DDAH2 DDB1 DDI2 DDR2 DDX1 DDX10 DDX17 DDX21 DDX39A DDX39B DDX3X DDX3Y DDX42 DDX46 DDX5 DDX6 DDX60 DECR1 DEF6 DEK DENND3 DENND4C DERA DES DFFA DHPS DHX15 DHX30 DHX36 DHX38 DHX9 DIABLO DIAPH1 DICER1 DIDO1 DIS3 DIS3L2 DKC1 DLD DLGAP4 DLST DMBT1 DNAAF5 DNAJA1 DNAJA2 DNAJA4 DNAJB1 DNAJB11 DNAJC1 DNAJC2 DNAJC8 DNM1L DNM2 DNM3 DNPEP DNPH1 DNTTIP2 DOCK10 DOCK7 DOCK8 DOHH DOK2 DOP1B DPCD DPP3 DPP7 DPP9 DPY30 DPYD DPYSL2 DPYSL3 DR1 DRAP1 DRG1 DRG2 DSC1 DSC3 DSG1 DSP DSTN DUS3L DUSP12 DUSP23 DUSP3 DUT DYNC1H1 DYNC1I2 DYNC1LI1 DYNC1LI2 DYNLT1 ECH1 ECHDC1 ECHS1 EDC3 EDC4 EDF1 EEA1 EEF1A2 EEF1B2 EEF1D EEF1G EEF2 EFHD2 EFTUD2 EHD1 EHD2 EHD4 EIF1AD EIF2A EIF2AK2 EIF2B1 EIF2B2 EIF2B3 EIF2B4 EIF2B5 EIF2S1 EIF2S2 EIF3A EIF3B EIF3D EIF3E EIF3F EIF3G EIF3H EIF3I EIF3J EIF3K EIF3L EIF3M EIF4A1 EIF4A2 EIF4A3 EIF4B EIF4E EIF4E2 EIF4G1 EIF4G2 EIF4H EIF5 EIF5B EIF6 EIPR1 ELAVL1 ELMO2 ELOB ELOC ELP1 EML2 EML4 ENG ENO1 ENO2 ENOPH1 ENSA EPB41L2 EPHX1 EPN1 EPPK1 EPRS1 EPS15 EPS15L1 ERAP1 ERCC4 ERH ERO1A ERO1B ERP29 ERP44 ESD ESYT1 ESYT2 ETF1 ETFA ETFB ETHE1 ETNK1 EVI2B EVL EWSR1 EXOC1 EXOC5 EXOSC4 EXOSC6 EXOSC9 EZR F10 F8A1 FABP5 FAF1 FAH FAM107B FAM120A FAM91A1 FARSA FARSB FASN FAU FBP1 FBXO22 FBXO30 FCHO2 FCRLA FDPS FEN1 FERMT2 FERMT3 FH FHIP2A FHOD1 FIS1 FKBP15 FKBP2 FKBP3 FKBP4 FKBP5 FKBP8 FLII FLNA FLNB FLNC FLOT1 FMNL1 FN1 FN3KRP FNTA FNTB FOXK1 FRY FRYL FSCN1 FSIP2 FTH1 FTL FTO FUBP1 FUBP3 FUS FYCO1 G3BP1 G3BP2 G6PD GAA GABARAP GABARAPL2 GABPA GALE GALK1 GALK2 GALM GALT GAN GANAB GANC GAPDH GAPVD1 GART GATAD2A GATAD2B GATD3 GATM GBA1 GBE1 GBF1 GBP1 GBP4 GCC1 GCC2 GCLC GCLM GCN1 GDI1 GDI2 GEMIN5 GET3 GET4 GFM1 GFPT1 GFUS GGA1 GGACT GGCT GGH GGPS1 GID8 GIGYF2 GIPC1 GIT2 GLA GLB1 GLMN GLO1 GLOD4 GLRX GLRX3 GLS GLTP GLYR1 GMDS GMEB1 GMFB GMFG GMIP GMPPA GMPPB GMPR2 GMPS GNA13 GNAI3 GNB1 GNE GNL1 GNPDA1 GNPDA2 GNS GOLGA3 GOLGA4 GOLT1B GOPC GORASP2 GOSR1 GOT1 GOT2 GPALPP1 GPD1L GPHN GPI GPN1 GPNMB GPS1 GPSM3 GPX1 GRB2 GRHPR GRIPAP1 GRK2 GRPEL1 GRWD1 GSDMA GSDMD GSDME GSK3A GSN GSR GSS GSTM3 GSTO1 GSTP1 GSTZ1 GTF2A1 GTF2A2 GTF2F1 GTF2I GTF3C3 GTPBP1 GUK1 GUSB GYS1 H1-0 H1-5 H4C1 H6PD HADH HADHA HADHB HAGH HARS1 HAT1 HBS1L HCFC1 HCLS1 HDAC1 HDAC2 HDAC4 HDAC8 HDDC2 HDDC3 HDGF HDGFL2 HDHD2 HDHD5 HDLBP HEATR3 HEATR5B HEBP1 HEBP2 HECTD1 HECTD3 HELZ2 HERC4 HEXA HEXB HEXIM1 HGH1 HGS HIBADH HIBCH HIF1AN HIKESHI HINT1 HIVEP3 HK1 HK2 HLA-A HLA-C HMBS HMGA1 HMGB1 HMGB2 HMGB3 HMGCS1 HMOX1 HMSD HNMT HNRNPA0 HNRNPA2B1 HNRNPA3 HNRNPAB HNRNPC HNRNPD HNRNPDL HNRNPF HNRNPH1 HNRNPH2 HNRNPH3 HNRNPK HNRNPL HNRNPM HNRNPR HNRNPU HNRNPUL1 HOMER3 HP HPCAL1 HPRT1 HS1BP3 HSD17B10 HSD17B11 HSF1 HSP90AA1 HSP90AB1 HSP90B1 HSPA13 HSPA14 HSPA4 HSPA4L HSPA5 HSPA6 HSPA8 HSPA9 HSPB1 HSPBP1 HSPD1 HSPE1 HSPG2 HSPH1 HTT HUWE1 HYI HYOU1 HYPK IAH1 IARS1 IARS2 ICAM1 IDE IDH1 IDH2 IDH3A IDI1 IFI16 IFI30 IFI35 IFI44 IFI44L IFIH1 IFIT1 IFIT2 IFIT3 IFIT5 IFT25 IFT27 IGBP1 IGF2BP2 IKBKB IKBKG IL1B IL1RN ILF2 ILF3 ILK IMPA1 IMPA2 IMPDH1 IMPDH2 INF2 INPP1 INPP5D INPPL1 IPO11 IPO13 IPO4 IPO5 IPO7 IPO8 IPO9 IQGAP1 IQGAP2 IREB2 IRF2BP2 IRF2BPL IRF3 IRF5 IRF9 IRGQ IRS2 ISG15 ISG20 ISOC1 IST1 ITGA5 ITGB1 ITGB2 ITPA IVL IVNS1ABP JMJD6 JPT1 JUP KANK1 KARS1 KATNAL2 KBTBD11 KCNAB2 KCTD12 KDM1A KDM5C KHDRBS1 KHSRP KIF2A KIF3A KIF3B KIF5B KLC1 KLC2 KLC4 KLHL21 KNTC1 KPNA1 KPNA2 KPNA3 KPNA4 KPNB1 KPRP KTN1 KYAT3 KYNU L3HYPDH LACC1 LACTB2 LAGE3 LAMC1 LAMP1 LAMP2 LAMTOR1 LAMTOR3 LAMTOR5 LANCL2 LAP3 LARP1 LARP4B LARP7 LARS1 LASP1 LAT2 LBR LCP1 LCP2 LDHA LDHB LEMD2 LEMD3 LGALS1 LGALS3 LGALS3BP LGALS7 LGALS9 LIMD1 LIMK1 LIPA LMNA LMNB1 LONP1 LPL LPP LPXN LRBA LRCH4 LRPAP1 LRPPRC LRRC40 LRRC47 LRRC59 LRRFIP1 LSM1 LSM12 LSM2 LSM3 LSM4 LSM5 LSM6 LSM8 LTA4H LTF LUC7L2 LYN LYPLA1 LYPLA2 LYPLAL1 LYZ LZTFL1 MACF1 MACROH2A1 MAD1L1 MAEA MAGEB2 MAGED2 MAGOHB MALT1 MAN2B1 MAN2C1 MANF MAP1B MAP1S MAP2K1 MAP2K2 MAP2K3 MAP2K4 MAP4 MAP4K4 MAP7D1 MAPK1 MAPK14 MAPK1IP1L MAPK3 MAPK9 MAPKAPK2 MAPKAPK3 MAPRE1 MARCKS MARCKSL1 MARK2 MARK3 MAT2A MAT2B MATK MATR3 MAVS MBD3 MBNL1 MCM2 MCM3 MCM4 MCM5 MCM6 MCM7 MCMBP MCTS1 MDC1 MDH1 MDH2 ME1 ME2 MECP2 MED25 MEF2D MEMO1 MEPCE MESD METAP1 METAP2 METTL26 MFF MICAL1 MICAL2 MIER1 MIF MIX23 MMP9 MMS19 MON2 MOV10 MPI MPP1 MPST MRE11 MRI1 MSN MSRA MSTO1 MTA1 MTA2 MTDH MTHFD1 MTHFD1L MTHFR MTMR14 MTPN MTREX MTSS1 MUC5B MVD MVK MVP MX1 MYADM MYCBP MYD88 MYDGF MYG1 MYH14 MYH9 MYL12A MYL6 MYLK MYO18A MYO1C MYO1E MYO1F MYO1G MYO5A MYO6 MYO9B N4BP1 NAA10 NAA15 NAA25 NAA50 NACA NACC1 NADK NADK2 NADSYN1 NAE1 NAGA NAGK NAGLU NAMPT NANS NAP1L1 NAP1L4 NAPA NAPG NAPRT NARS1 NASP NAT1 NAXD NAXE NCAPG NCBP1 NCCRP1 NCDN NCF2 NCF4 NCK1 NCKAP1 NCKAP1L NCKIPSD NCOA5 NDRG1 NDRG2 NDRG3 NDUFAB1 NEDD4L NEK7 NEK9 NELFA NELFB NENF NES NEU1 NFKB1 NFKB2 NFKBIE NHERF1 NHLRC2 NHLRC3 NIBAN1 NIBAN2 NIF3L1 NISCH NIT1 NIT2 NLN NMD3 NME1 NME3 NME7 NMI NMT1 NOB1 NOLC1 NONO NPC2 NPEPPS NPLOC4 NPM1 NQO1 NQO2 NR2E3 NR3C1 NRBP1 NRDC NSF NSFL1C NSMAF NSUN2 NT5C NT5C2 NT5C3A NT5DC1 NT5E NUB1 NUBP1 NUBP2 NUCB1 NUCKS1 NUCLEOLIN NUDC NUDCD1 NUDCD2 NUDCD3 NUDT18 NUDT2 NUDT21 NUDT5 NUFIP2 NUMA1 NUMB NUP155 NUP214 NUP43 NUP50 NUP93 NUTF2 NXF1 NXN OAS2 OAS3 OASL OAT ODAD3 OGA OGFR OGT OLA1 OPLAH OPTN OSBP OSBPL1A OSBPL8 OSBPL9 OSGEP OSTF1 OTUB1 OTUD4 OTUD6B OTULIN OXR1 OXSR1 P3H1 P4HA1 P4HB PA2G4 PAAF1 PABPC1 PABPC4 PABPN1 PACSIN1 PACSIN2 PAFAH1B1 PAFAH1B2 PAFAH1B3 PAICS PAIP1 PAK1 PAK2 PANK4 PAPSS1 PAPSS2 PARK7 PARP1 PARP10 PARP14 PARP9 PARVG PAXX PBDC1 PCBP1 PCBP2 PCID2 PCK2 PCM1 PCMT1 PCNA PCNP PCYT1A PCYT2 PDAP1 PDCD10 PDCD2L PDCD5 PDCD6 PDCD6IP PDCL3 PDE12 PDE4DIP PDHB PDIA3 PDIA4 PDIA6 PDLIM1 PDLIM5 PDLIM7 PDS5A PDXDC1 PDXK PDXP PEA15 PEBP1 PECAM1 PELO PEPD PES1 PEX19 PFAS PFDN1 PFDN2 PFDN4 PFDN5 PFDN6 PFKFB3 PFKFB4 PFKL PFKP PFN1 PGAM1 PGD PGGT1B PGK1 PGLS PGM1 PGM2 PGM2L1 PGM3 PGP PGPEP1 PHAX PHGDH PHKB PHPT1 PHYKPL PI4K2A PI4KB PICALM PIH1D1 PIK3AP1 PIK3C3 PIK3R1 PIK3R4 PIN1 PIP PIP4K2C PIR PITPNA PITPNB PKM PKN1 PKP1 PLA2G15 PLA2G4A PLAA PLAU PLBD2 PLCB2 PLCB3 PLCG2 PLD3 PLEC PLEK PLEKHA2 PLEKHF1 PLEKHO2 PLIN2 PLIN3 PLOD1 PLOD3 PLP2 PLPBP PLS1 PLS3 PM20D2 PML PMM2 PMPCA PMPCB PMVK PNP PNPO POF1B POFUT1 POLD1 POLDIP3 POLR1C POLR2B POLR2H POP1 PPA1 PPA2 PPAT PPCS PPFIBP1 PPIA PPIB PPID PPIE PPIF PPIH PPIL1 PPIL3 PPIL4 PPM1A PPM1B PPM1E PPM1F PPM1G PPME1 PPP1CA PPP1CB PPP1CC PPP1R12A PPP1R14B PPP1R18 PPP1R3G PPP1R7 PPP1R9B PPP2R1A PPP2R1B PPP2R2A PPP2R5A PPP2R5D PPP2R5E PPP3CA PPP3CB PPP3R1 PPP4C PPP4R1 PPP4R2 PPP4R3A PPP4R3B PPP5C PPP6C PPP6R1 PPP6R2 PPP6R3 PPT1 PRCP PRDM2 PRDX1 PRDX2 PRDX3 PRDX4 PRDX5 PRDX6 PREP PREX1 PRIM2 PRKAA1 PRKACB PRKAG1 PRKAR1A PRKAR2A PRKCD PRKCSH PRKDC PRKRA PRMT1 PRMT3 PRMT5 PRPF19 PRPF3 PRPF39 PRPF4 PRPF8 PRPS1 PRPS2 PRPSAP1 PRPSAP2 PRR4 PRRC1 PRRC2A PRRC2C PSAP PSAT1 PSD4 PSMA1 PSMA2 PSMA3 PSMA4 PSMA5 PSMA6 PSMA7 PSMB1 PSMB10 PSMB2 PSMB3 PSMB4 PSMB5 PSMB6 PSMB7 PSMB9 PSMC1 PSMC2 PSMC3 PSMC4 PSMC5 PSMC6 PSMD1 PSMD10 PSMD11 PSMD12 PSMD13 PSMD14 PSMD2 PSMD3 PSMD4 PSMD5 PSMD6 PSMD7 PSMD8 PSMD9 PSME1 PSME2 PSME3 PSME4 PSMG1 PSMG2 PSPC1 PSPH PTBP1 PTER PTGES2 PTGES3 PTGR1 PTGR2 PTK2B PTMA PTMS PTPA PTPN1 PTPN11 PTPN12 PTPN23 PTPN6 PTPN7 PTPRE PUF60 PURA PUS1 PUS7 PXK PXN PYCARD PYCR3 PYGB PYGL PYM1 QDPR QKI QNG1 QPRT QRICH1 QTRT1 QTRT2 RAB10 RAB14 RAB18 RAB1A RAB1B RAB21 RAB23 RAB2A RAB31 RAB35 RAB3GAP1 RAB3GAP2 RAB5B RAB5C RAB6A RAB7A RAB8A RAB8B RABEP1 RABEP2 RABGAP1 RABGAP1L RABGEF1 RABGGTA RABGGTB RABIF RABL6 RAC1 RAC2 RACK1 RAD23A RAD23B RALA RALB RALBP1 RALY RAN RANBP1 RANBP10 RANBP2 RANBP3 RANBP9 RANGAP1 RAP1B RAP1GDS1 RAPGEF1 RARS1 RASA1 RASAL2 RBBP4 RBBP5 RBBP7 RBCK1 RBKS RBM12 RBM14 RBM3 RBM39 RBM8A RBP4 RBX1 RCC1 RCN1 RCN2 RCSD1 RDX RECQL REEP5 REL RELA RELB RELCH RENBP REPS1 RETREG3 RGCC RGS10 RHEB RHOA RHOC RHOG RIC8A RIDA RIGI RIMOC1 RIN1 RIOK2 RLF RMDN3 RMND5A RNASE2 RNASEH2A RNASEH2B RNASEH2C RNASET2 RNF123 RNF213 RNF31 RNH1 RNMT RNPEP RO60 ROCK1 ROCK2 RPA1 RPA2 RPA3 RPAP3 RPE RPIA RPL10A RPL11 RPL12 RPL13 RPL14 RPL15 RPL18 RPL18A RPL19 RPL21 RPL22 RPL22L1 RPL23 RPL23A RPL24 RPL27 RPL28 RPL29 RPL30 RPL31 RPL32 RPL34 RPL35 RPL35A RPL36 RPL37A RPL38 RPL4 RPL5 RPL6 RPL7 RPL7A RPL8 RPL9 RPLP1 RPLP2 RPN1 RPRD1B RPS11 RPS12 RPS13 RPS14 RPS15 RPS15A RPS16 RPS17 RPS18 RPS19 RPS2 RPS20 RPS21 RPS23 RPS24 RPS25 RPS27 RPS27L RPS28 RPS3 RPS3A RPS4X RPS5 RPS6 RPS6KA1 RPS6KA3 RPS7 RPS8 RPS9 RPSA RPUSD2 RRAS RRBP1 RRM1 RRM2B RSU1 RTCA RTCB RTF1 RTF2 RTN3 RTN4 RTRAF RUFY1 RUVBL1 RUVBL2 S100A11 S100A14 S100A4 S100A6 S100A7 S100A8 S100A9 SAAL1 SACM1L SAE1 SAFB SAMD9 SAMHD1 SARNP SART1 SART3 SBDS SBF1 SBSN SCAF4 SCAMP3 SCFD1 SCIN SCLY SCP2 SCPEP1 SCRN2 SCRN3 SCYL2 SDCBP SDF2L1 SDF4 SDHA SDS SDSL SEC13 SEC14L2 SEC16A SEC22B SEC23B SEC23IP SEC24A SEC24C SEC24D SEC31A SEH1L SEPHS1 SEPHS2 SEPSECS SERBP1 SERPINA12 SERPINB1 SERPINB10 SERPINB12 SERPINB3 SERPINB6 SERPINB8 SERPINH1 SET SETD3 SF1 SF3A1 SF3A3 SF3B1 SF3B2 SF3B3 SF3B4 SF3B5 SF3B6 SFN SFPQ SGTA SGTB SH3BGRL SH3BGRL3 SH3BP1 SH3GL1 SH3GLB1 SH3GLB2 SH3KBP1 SH3PXD2B SHARPIN SHC1 SHFL SHMT1 SHMT2 SHTN1 SIL1 SIRT2 SKIC2 SKIC8 SKP1 SLC3A2 SLC4A1AP SLC4A7 SLIRP SLK SLTM SMAP1 SMAP2 SMC2 SMS SNAP29 SND1 SNRNP200 SNRNP70 SNRPA SNRPA1 SNRPD1 SNRPD2 SNRPD3 SNRPE SNU13 SNX1 SNX12 SNX17 SNX18 SNX2 SNX27 SNX3 SNX5 SNX6 SNX9 SOD1 SOD2 SORD SP100 SPAG9 SPART SPG21 SPHK1 SPP1 SPR SPTAN1 SPTBN1 SQLE SQSTM1 SRA1 SRGAP2 SRI SRM SRP14 SRP68 SRP72 SRP9 SRPRA SRRM2 SRRT SRSF1 SRSF2 SRSF3 SRSF6 SRSF7 SSB SSH3 SSRP1 STAM STAMBP STAT1 STAT2 STAT3 STAT6 STAU1 STBD1 STIP1 STK10 STK11IP STK24 STK26 STK3 STK38L STK39 STK4 STMN1 STMN2 STOM STRAP STRIP1 STRN STRN3 STRN4 STUB1 STX5 STX7 STXBP2 SUB1 SUCLA2 SUCLG1 SUCLG2 SUGT1 SUMF1 SUMF2 SUMO1 SUMO2 SUPT16H SUPT4H1 SUPT5H SUPT6H SWAP70 SYAP1 SYNCRIP SYNJ2 SYPL1 TAB1 TACC1 TAGLN2 TALDO1 TARDBP TARS1 TATDN1 TAX1BP3 TBC1D13 TBC1D15 TBC1D24 TBC1D5 TBCA TBCB TBCC TBCD TBCE TBL1XR1 TBL2 TCEA1 TCERG1 TCOF1 TCP1 TECR TELO2 TERF2IP TES TFG TGM2 TGM3 THEMIS2 THOP1 THRAP3 THUMPD1 THUMPD3 TIA1 TIAL1 TIGAR TIMM13 TIMM8A TIMP1 TIPE2 TIPE3 TIPRL TKT TLN1 TMEM33 TMOD3 TMPO TMSB10 TMSB4X TNFAIP3 TNFAIP8 TNPO1 TNPO2 TNPO3 TNS3 TOLLIP TOM1 TOMM34 TOMM70 TOR1AIP1 TOR1B TP53BP1 TP53RK TPD52 TPD52L2 TPI1 TPK1 TPM1 TPM3 TPM4 TPP1 TPP2 TPR TPT1 TRADD TRAF1 TRAF6 TRAP1 TRAPPC13 TRAPPC3 TRAPPC8 TRIM21 TRIM25 TRIM28 TRIM33 TRIM72 TRIP10 TRIP12 TRIP13 TRIP6 TRMT1 TRMT112 TRMT5 TRMT6 TRNT1 TSC22D4 TSG101 TSN TSR1 TTC1 TTC27 TTC4 TTLL12 TTN TUBA1B TUBA4A TUBAL3 TUBB TUBB2A TUBB2B TUBB3 TUBB4B TUBB6 TUFM TUT1 TWF1 TWF2 TXLNA TXN TXNDC12 TXNDC17 TXNDC5 TXNDC9 TXNL1 TXNRD1 TYMP U2AF1 U2AF2 UAP1 UAP1L1 UBA1 UBA2 UBA3 UBA5 UBA6 UBA7 UBAC1 UBAP2L UBE2G1 UBE2I UBE2K UBE2L3 UBE2L6 UBE2M UBE2O UBE2Q1 UBE2R2 UBE2V2 UBE2Z UBE3A UBE3C UBE4A UBFD1 UBL4A UBLCP1 UBQLN1 UBQLN2 UBQLN4 UBR2 UBR4 UBR5 UBR7 UBXN1 UBXN7 UCHL3 UCHL5 UFC1 UFD1 UFL1 UFM1 UGDH UGGT1 UGP2 UMPS UNC45A UPF1 UPP1 UROD USO1 USP10 USP11 USP14 USP15 USP19 USP25 USP28 USP34 USP4 USP47 USP5 USP7 USP8 USP9X VAC14 VAPA VAPB VARS1 VASP VAT1 VAT1L VAV1 VAV3 VBP1 VCL VCP VCPIP1 VCPKMT VIM VIRMA VNN1 VPS11 VPS16 VPS25 VPS26A VPS26B VPS28 VPS29 VPS35 VPS37A VPS37B VPS45 VPS4A VPS4B VTA1 WARS1 WAS WASF2 WASHC4 WBP2 WDFY1 WDFY4 WDR1 WDR12 WDR13 WDR26 WDR4 WDR44 WDR47 WDR73 WDR77 WDR82 WDR91 WNK1 XIRP1 XPNPEP1 XPO1 XPO4 XPO5 XPO7 XPOT XRCC1 XRCC5 XRCC6 XRN2 XYLB YARS1 YBX1 YES1 YKT6 YLPM1 YRDC YTHDF3 YWHAB YWHAE YWHAG YWHAH YWHAQ YWHAZ ZC3H11A ZC3H14 ZC3HAV1 ZC3HC1 ZCCHC8 ZFR ZFYVE16 ZMPSTE24 ZNF207 ZNF326 ZNF622 ZNFX1 ZNRD2 ZPR1 ZW10 ZYG11B ZYX

Column: elife-76804-supp1.xlsx-9_Interferome_ISGs-Gene_Name
Genes (492): ABCF1 ABRAXAS2 ACOT7 ACSL1 ACSL4 ACSL5 ACTR2 ADA ADAR ADPRS ADSL AHCTF1 AK2 AK4 ALCAM ALOX5 ANKFY1 ANKRD28 ANXA1 ANXA4 AP1S2 APBB1IP APOBEC3G APOL2 APPL1 ARF6 ARFIP1 ARHGAP25 ARHGAP26 ASNS ATG3 ATL3 ATOX1 ATP5F1B ATP6V1C1 AXL B2M BAX BCL2L13 BCLAF1 BLVRA BPGM BPNT1 BRCC3 BROX C3 CACNA1A CALML3 CAMK2D CAND1 CANX CASP1 CASP3 CASP7 CASP8 CAST CBR1 CBR3 CBX3 CD2AP CD44 CDC42 CDK1 CDK2 CDK6 CFL2 CHMP5 CKB CMPK2 CMTR1 CMYA5 CNDP2 CNIH4 CNP COASY COL10A1 COL1A1 CPOX CRNN CRYAB CSTF3 CTH CTSC CTSL CTSS CUL1 CUL4B CXorf38 CZIB DCK DCP1A DDX3X DDX60 DEK DENND3 DHX15 DHX58 DHX9 DICER1 DLAT DNAJA1 DNAJA4 DNPEP DOCK8 DPYD DRAP1 DSP DYNLT1 EHD4 EIF2AK2 EIF2B2 EIF3D EIF4G2 ELF1 ELMO2 EML4 ENG EPDR1 ERAP1 ETNK1 EVL EXOSC9 FABP5 FAM177A1 FGG FHL3 FKBP5 FN1 FRG1 FUS G3BP2 GALM GART GBP1 GBP4 GCLM GIPC3 GLRX GLS GMDS GMFG GMIP GNA13 GNE GOLGA4 GPNMB GSDMD GTPBP1 GUK1 H1-0 H4C1 HBS1L HCK HEATR3 HELZ2 HINT1 HK1 HK2 HLA-A HLA-C HM13 HMGCS1 HMGN3 HNMT HNRNPDL HNRNPM HSP90AB1 HSP90B1 HSPB1 HSPE1 HYOU1 ICAM1 IDH3A IDI1 IFI16 IFI30 IFI35 IFI44 IFI44L IFIH1 IFIT1 IFIT2 IFIT3 IFIT5 IGF2BP2 IL1B IL1RN IL4I1 ILF2 IMPA2 INF2 IPO11 IQGAP2 IRF2BPL IRF5 IRF7 IRF9 ISG15 ISG20 ISOC1 JUP KARS1 KATNAL2 KCNAB2 KCTD12 KIF2A KLK7 KPNB1 KRTAP11-1 KYNU L3HYPDH LACC1 LAP3 LARP4B LCP2 LGALS1 LGALS3BP LGALS9 LIPA LMNB1 LMTK2 LRRFIP1 LRRFIP2 LSP1 LYN MACF1 MALT1 MAP1B MARCKS MARCKSL1 MAT2A MAT2B MBNL1 MCM5 ME2 MED25 MOV10 MTHFD1L MTHFR MVP MX1 MX2 MYADM MYD88 MYL12A MYO1F MYO1G MYOF N4BP1 NAA15 NAA25 NADK NAGK NAMPT NAP1L1 NAPA NARS1 NASP NDRG1 NEDD4 NEK7 NFKBIE NHLRC3 NIBAN1 NMI NONO NPM1 NQO1 NR3C1 NRBP1 NT5C2 NT5C3A NT5E NUB1 NUCB1 NUCB2 NUDCD1 NXF1 OAS1 OAS2 OAS3 OASL OAT OGFR OPTN OSBPL1A OSBPL9 OTUD4 P4HA2 PA2G4 PAK2 PARP10 PARP14 PARP9 PCID2 PCNA PDE4DIP PDLIM1 PDS5A PDXK PFKFB3 PFKFB4 PFKP PI4K2A PIK3AP1 PITPNB PLA2G4A PLAA PLEK PLEKHF1 PLS1 PML POFUT1 POLR2M PPA1 PPAT PPIF PPL PPP2R2A PPP3R1 PPT1 PRB3 PRDX4 PRKRA PRPF8 PRPS2 PRUNE2 PSMA2 PSMA3 PSMA4 PSMA6 PSMB10 PSMB9 PSMD12 PSME1 PSME2 PSPC1 PSPH PTPA PTPN1 PTPRE PXK PYCARD QDPR RAB1A RAB27B RAB33B RAB35 RAB38 RAB43 RAB8A RAB8B RABGAP1L RACK1 RALB RANBP3 RANGAP1 RASA2 RAVER1 RBBP6 RBCK1 RBM47 RCN1 RCSD1 RDX RELA RELB RHOC RIGI RIPK2 RNASE2 RNF213 RNF31 RPL11 RPL14 RPL34 RPL35 RPS27L RPS5 RRBP1 RTCB S100A7 S100A8 S100A9 SAMD9 SAMD9L SAMHD1 SART1 SART3 SCARB2 SCIN SCPEP1 SCYL2 SDS SDSL SEC24D SEC61B SEH1L SERPINB1 SERPINB13 SERPINB3 SERPINB4 SH3GLB1 SHFL SHMT2 SLC12A4 SLC16A3 SLC2A1 SMURF1 SND1 SNRNP200 SNTB1 SNX6 SOD2 SON SP100 SPAG9 SPART SQOR SRGAP2 SRI SRP9 SSB STAT1 STAT2 STAT3 STAT6 STK24 STK3 STK4 STOM STRN STRN3 SYNE3 SYNJ2 SYNRG TARS1 TBC1D13 TBC1D8B TCIRG1 TCP1 TENT5A TF TGM1 TGM2 THEMIS2 THUMPD3 TJP2 TMPO TNFAIP3 TOMM34 TOP1 TOR1B TPM3 TPM4 TRA2B TRADD TRAF1 TRIM21 TRIM25 TRIM5 TRIP12 TRIP6 TTN TUBA8 TUBB2A TXLNA TXN TYMP UBA6 UBA7 UBE2L6 UBE2Z UBFD1 UBR1 UGP2 UPP1 USP15 USP25 VAMP3 VAT1 VCPIP1 WARS1 WAS WASHC2C WASHC4 WBP2 WDFY1 XRN1 ZC3HAV1 ZNFX1 ZNRD2
